Paper: PMC6560001
Source: Rummagene, which extracts columns of genes from supplementary tables. Genes are given as human symbols even where the study used another organism, and not in the table's order.

Column: 125_2019_4880_MOESM2_ESM.xlsx-ESM_Table_2-ESM_Table_2_Direct_and_local_detection_of_established_loci
Caption: he or she was receiving treatment for type 2 diabetes. Probable cases of type **1**  (XLSX 68 kb)
Genes (79): TLE4 TMEM154 HNF1A HNF4A KCNJ11 SLC30A8 PSMD6 DUSP9 MPHOSPH9 SRR MACF1 CENPW MC4R GCK LPP PPARG INS-IGF2 TCF7L2 CCDC85A CDKAL1 HMG20A MTNR1B GLIS3 ADCY5 GRK5 BCAR1 WFS1 PROX1 DMRTA1 ST6GAL1 HLA-B RBMS1 TBC1D4 KCNK16 GPSM1 ASB3 SPRY2 NOTCH2 IGF2BP2 VPS26A KLF14 AP3S2 PTPRD ATP8B2 GCKR ZFAND3 TMEM163 ZBED3 DUSP8 PEPD DGKB PRC1 DNER GIPR ARL15 THADA SLC16A13 INAFM2 SINHCAF FAF1 ADAMTS9 TLE1 LAMA1 JAZF1 BCL2 FTO ZMIZ1 MAEA PAM RASGRP1 ANK1 KLHL42 CCND2 IRS1 ZFAND6 BCL11A ANKRD55 TP53INP1 UBE2E2
